Paper: PMC6438000
Gene lists read by software from the paper's tables and supplementary files (Rummagene). Names were converted to human gene symbols, whatever the organism studied; row order is not kept.

Column: 12935_2019_Article_790.nxml--Gene
Caption: All of the final NBL results have been confirmed with three replicative datasets (Table **1**)  Evaluation of age-based, NBL survival biomarkers (Fig. 2b) using a replicative dataset (https://hgserver1.amc.nl/)(Upregulation associated with older age and worse survival)USP17L5SLC25A5(Upregulation associated with younger age and better survival)POF1BRND3KLC4SLC12A1
Genes (6): POF1B SLC12A1 KLC4 USP17L5 RND3 SLC25A5
